Paper: PMC6430832 (part 4 of 4)
Gene lists read by software from the paper's tables and supplementary files (Rummagene). Names were converted to human gene symbols, whatever the organism studied; row order is not kept.

Column: 41467_2019_9307_MOESM5_ESM.xlsx-Data_2_A-Supplementary_Data_2_A_Gene_expression_positively_correlated_to_E-score
Caption: S-comp, first we identified genes whose expression positively correlated with these components (Supplementary Data **2**)  Supplementary Data 2
Genes (1674): AACS AAMDC AASDH ABAT ABCA13 ABCA8 ABCB1 ABCB6 ABCB7 ABCC2 ABHD12B ABLIM1 ABLIM2 ABO ACACB ACAD10 ACADM ACADSB ACAP3 ACBD4 ACOX1 ACOX2 ACSM2B ACSS3 ACTR3C ADAM15 ADAMTS15 ADAMTS19 ADAMTS3 ADCY3 ADCYAP1 ADGRA3 ADGRD1 ADGRF4 ADGRG2 ADGRG6 ADGRL3 ADH1A ADH1B ADH1C ADH4 ADH5 ADH6 ADHFE1 ADI1 ADIRF AFDN AFF1 AGAP1 AGBL2 AGBL5 AGFG2 AGGF1 AGRN AGTRAP AIFM2 AIMP1 AK8 AKAP9 AKR7A2 AKR7L ALDH1A2 ALDH2 ALDH3A2 ALDH3B1 ALDH5A1 ALDH6A1 ALDH9A1 ALG1 ALG10B ALG1L2 ALPK1 AMELY AMIGO1 AMMECR1 AMOT AMY1A AMY2A ANAPC16 ANAPC4 ANKAR ANKEF1 ANKHD1-EIF4EBP3 ANKK1 ANKRD16 ANKRD17 ANKRD18A ANKRD30A ANKS1B ANKS6 ANO5 ANO8 ANO9 ANXA3 ANXA4 ANXA8 ANXA8L1 ANXA9 AP1S3 AP3B2 AP4M1 APH1A APOM AQP1 ARFGEF3 ARHGAP17 ARHGAP28 ARHGAP32 ARHGAP44 ARHGAP5 ARHGEF33 ARHGEF35 ARHGEF37 ARHGEF4 ARHGEF5 ARL14EP ARL2BP ARL4D ARL5A ARMC10 ARMCX5-GPRASP2 ARNT ARRDC4 ARVCF ASAP3 ASH1L ASIC3 ASPHD1 ASS1 ATG2A ATL1 ATL2 ATL3 ATN1 ATOSA ATP11A ATP1A1 ATP1B1 ATP2B1 ATP2B4 ATP6V1B1 ATP7A ATP7B ATP8A1 ATPAF1 ATRAID AUH AVPI1 AXIN2 B3GALNT1 B3GNT7 B4GALT4 B9D1 BAD BAG1 BAHCC1 BAIAP2 BARX2 BBOF1 BBS1 BBS12 BBS2 BBS4 BCAM BCHE BCO1 BCO2 BCR BDH2 BDKRB1 BEGAIN BET1 BEX4 BFSP1 BICC1 BICDL1 BIVM-ERCC5 BKGD BLTP3A BLVRB BMP4 BMPR1B BNC1 BNC2 BPTF BRINP2 BRPF3 BRWD1 BSG BTBD16 BTBD8 BTC BTF3L4 C10orf62 C11orf65 C11orf71 C12orf57 C15orf40 C16orf46 C19orf33 C1GALT1 C1R C1RL C1S C1orf122 C1orf226 C2orf15 C2orf76 C3 C4A C4B C4BPA C4orf36 C5orf63 C6orf136 C6orf15 CA1 CA11 CA13 CACHD1 CACNA2D3 CACNB2 CACNG4 CADPS2 CALB2 CALCOCO1 CALML4 CALR3 CAMK2D CAMKMT CAMSAP2 CAMSAP3 CAND2 CANX CARF CARHSP1 CARMIL1 CARNS1 CASK CASP4 CASP6 CASP9 CAST CATSPER2 CATSPER3 CBLN3 CBR4 CBX4 CBX5 CCDC120 CCDC121 CCDC125 CCDC172 CCDC183 CCDC186 CCDC191 CCDC24 CCDC30 CCDC6 CCDC78 CCDC85C CCDC89 CCNG1 CCNYL1 CCSER1 CCT6B CD151 CD160 CD200 CD46 CD47 CDC42BPG CDC42EP4 CDH1 CDH3 CDK14 CDK5RAP2 CDK5RAP3 CDNF CDON CDS1 CDY2A CENPC CEP112 CEP20 CEP290 CEP44 CEP95 CERS2 CETN2 CETN3 CFAP126 CFAP36 CFAP43 CFAP44 CFAP53 CFAP68 CFAP70 CFAP91 CFAP97 CFB CFI CGN CGNL1 CHD9 CHDH CHI3L1 CHN2 CHODL CHP1 CHST4 CIAO3 CIART CIPC CKMT1A CKMT1B CLBA1 CLCC1 CLCN3 CLDN12 CLDN15 CLDN22 CLEC3A CLHC1 CLIC3 CLIC5 CLIP4 CLN3 CLN5 CLOCK CLRN3 CLSTN3 CLTB CLU CLYBL CMTM8 CMTR2 CNOT12 CNTFR CNTNAP3 COA1 COA3 COBL COBLL1 COQ7 COQ8A COQ8B COQ9 CORO2B COX14 COX15 COX18 COX20 COX7B COX7C COXFA4 COXFA4L3 CPA1 CPB1 CPEB1 CPEB3 CPLANE1 CPNE3 CPO CPT1A CPXM1 CRACDL CRB2 CRB3 CREB3L4 CREBRF CREG2 CRIM1 CRIPTO CRLS1 CSAD CST6 CSTF2T CTAGE15 CTAGE4 CTAGE6 CTAGE9 CTSE CTSF CTTN CTXN1 CUX1 CXADR CXCL1 CXCL6 CYB5A CYB5D1 CYB5D2 CYBRD1 CYP11A1 CYP21A2 CYP3A5 CYP4F11 CYP4F12 CYP4X1 CYSTM1 D2HGDH DAAM1 DAGLA DAPK2 DBP DCAF5 DCAF6 DCAF8 DCAKD DCDC1 DCUN1D3 DCUN1D4 DDOST DDR1 DDX59 DDX6 DECR2 DEPDC4 DHCR24 DHCR7 DHODH DHRS13 DHRS3 DIS3L DISP1 DLEC1 DLG5 DLGAP2 DMKN DNAAF11 DNAAF5 DNAH10 DNAH6 DNAH7 DNAH9 DNAI4 DNAI7 DNAJB9 DNAJC16 DNAJC19 DNAJC22 DNAJC27 DNAJC3 DNAJC30 DNPH1 DOC2A DOCK11 DOCK4 DOK4 DPCD DPH6 DPP10 DPP4 DPP6 DRC3 DRC4 DSCAML1 DSP DTWD1 DTX4 DUS4L DYNC2H1 DYNC2I1 DYNC2LI1 DYNLRB2 EARS2 EBAG9 EBPL ECHDC2 ECI1 EDA EEF1B2 EEF2K EFCAB6 EFCAB7 EFEMP1 EFHC1 EFNA1 EFNA5 EFNB3 EGFR EGLN1 EIF2D EIF4B EIF4EBP2 ELF2 ELFN1 ELMO3 ELMOD2 ELOA2 ELOVL7 EMC2 ENO4 ENOSF1 ENPP4 ENPP5 EPB41 EPB41L4A EPB41L4B EPCIP EPHA6 EPHB3 EPHB6 EPHX1 EPHX2 EPS8L1 EPS8L2 ERAP1 ERBB2 ERI2 ERICH5 ERLIN2 ERMP1 ERN1 ESRP2 ETAA1 ETFBKMT ETFRF1 ETNPPL EVA1C EVPL EXOC1 EXTL3 EZR F11R FAAH2 FAHD2B FAM107B FAM110C FAM117A FAM153A FAM185A FAM193B FAM20B FAM221A FAM227B FAM241B FAM25G FAM3B FAM3C FAM8A1 FANCF FANK1 FAS FASTKD2 FAXDC2 FBLL1 FBXL13 FBXO16 FBXO2 FBXO21 FBXO3 FBXO36 FBXO44 FBXW11 FBXW4 FCGBP FCSK FFAR3 FGD4 FGD6 FGF18 FGF7 FGF9 FGFR1OP2 FGGY FHIP1A FHIP1B FHIP2A FICD FIS1 FKBP9 FLOT2 FLRT2 FLRT3 FMO4 FMR1 FN3K FOXO6 FPGT-TNNI3K FRAS1 FRMD4B FSIP2 FYCO1 GAB1 GABPB2 GABRB3 GABRE GAL3ST2 GALK2 GALNT12 GALNT9 GARNL3 GAS1 GATA6 GATAD1 GCA GCHFR GCSH GDPD3 GDPD5 GDPGP1 GEMIN8 GET1 GET4 GFPT2 GGA3 GHR GIGYF2 GK5 GKAP1 GLI2 GLIS2 GLS GLS2 GNAI1 GNRHR GOLGA6A GOLGA6B GOLGA6L10 GOLGA6L4 GOLGA6L7 GOLGA6L9 GOLGA8J GOLGB1 GOLM2 GOLPH3L GOLT1A GPER1 GPLD1 GPR37 GPR42 GPRASP1 GPRC5C GPRC5D GRAMD1C GRAMD2A GRB7 GRHL3 GRIP1 GTF2H1 GTF2IRD2 GYPB GYPC H6PD HAS1 HBP1 HCFC1R1 HCN1 HDAC4 HDDC2 HEATR5A HELZ HEXD HEXIM2 HGSNAT HIBADH HINT2 HINT3 HIPK3 HMCES HMGCL HMGN5 HOOK1 HOXB2 HOXB3 HOXB4 HP HPCAL1 HPF1 HPR HS6ST3 HSBP1L1 HSD17B6 HSD17B8 HSD3B1 HSD3B7 HSF4 HSPA12A HTR3D HYDIN HYI ICA1 ICE2 ICOSLG ID4 IDNK IFITM2 IFT140 IFT22 IFT38 IFT43 IFT70A IFT80 IFT88 IFTAP IGSF11 IGSF9 IGSF9B IL16 IL17RC IL17RE IL18 IL1R1 IL20 IL6ST ILDR2 IMMP1L IMMP2L INTS3 INTU IQCC IQCH IQCK ISM2 ISOC2 ISYNA1 ITGB4 ITLN1 ITLN2 ITSN1 JAKMIP3 JMJD8 KANSL3 KAT2B KATNAL2 KATNIP KBTBD3 KCNA4 KCNB1 KCNC4 KCND3 KCNK1 KCNK5 KCTD18 KCTD2 KCTD3 KCTD4 KCTD8 KDM4A KDR KIAA0319 KIAA0825 KICS2 KIDINS220 KIF13A KIF27 KIF6 KIFAP3 KIR2DL3 KIZ KLF3 KLF5 KLHDC1 KLHL27 KLHL31 KLK10 KLK11 KLK7 KLK8 KLRC1 KMT5B KNDC1 KRABD1 KRABD2 KRABD5 KRCC1 KRIT1 KRT15 KRT18 KRT19 KRT26 KRT27 KRT5 KRTAP10-2 KRTAP10-6 KRTAP12-1 KRTAP5-8 KRTAP5-9 KRTAP6-2 KRTCAP3 KY L3MBTL4 LACTB2 LAMA3 LAMA5 LAMB3 LAMTOR3 LARP1B LCA5L LCN2 LDAH LEKR1 LETMD1 LGALS8 LIME1 LIPI LIPK LIPT1 LIPT2 LMAN2 LMF1 LMNTD2 LMTK2 LNX1 LONRF2 LPCAT3 LRAT LRBA LRG1 LRGUK LRMDA LRP11 LRP2 LRP2BP LRRC1 LRRC20 LRRC55 LRRD1 LRRN2 LRRN4 LRTOMT LSAMP LSM4 LSR LTAP1 LTC4S LYPLAL1 LYRM1 LYRM9 LZTFL1 MAEL MAF MAGI2 MAK MAL2 MAMSTR MAP2K5 MAP3K8 MAPDA MAPK15 MAPK3 MAST4 MBD5 MBNL3 MBP MCCC2 MCFD2 MCRIP1 MCTP2 MDFIC MDH1B MEDAG MEGF6 MEIS2 MEOX2 MESD MET METTL15 METTL21A METTL25 MFF MFSD1 MGARP MIA3 MIEF2 MIF MINDY1 MINDY2 MISFA MISP MKLN1 MKS1 MLXIPL MMP24 MON2 MORN1 MOSPD3 MPI MPP7 MPPE1 MPZL1 MRFAP1L1 MRI1 MROH8 MRPL24 MRPS18B MRPS21 MRPS27 MRPS33 MSH3 MSI2 MSLN MSRB2 MST1R MT-CO1 MT-CO2 MT-CO3 MT-CYB MT-ND1 MT-ND3 MT-ND4 MT-ND5 MT-ND6 MTERF1 MTERF2 MTFR1L MTLN MTMR12 MTREX MTRFR MTUS2 MUC16 MUC20 MXD4 MXI1 MYCL MYO18A MYO3A MYO5B MYO5C MYRF NAALADL2 NALF1 NANOS1 NAP1L2 NAPEPLD NBEA NBR1 NCK1 NCOA2 NCOA7 NDFIP2 NDN NDUFAF6 NDUFB5 NDUFC1 NEBL NEIL1 NEK1 NEK11 NEK5 NEO1 NET1 NEXMIF NFE2 NFE2L1 NFE2L2 NFIA NFKBIZ NFXL1 NFYB NFYC NHERF1 NHERF4 NHSL3 NINL NIPAL2 NIPAL3 NIT2 NME3 NMRAL1 NMU NNAT NNT NOL3 NOS1AP NOX1 NOXA1 NPEPPS NPHP4 NPNT NPR1 NPY1R NQO1 NR2F1 NR3C2 NRBP2 NRG2 NRG4 NSG1 NSUN3 NT5C NT5C1B-RDH14 NT5C3A NTMT2 NTNG1 NTPCR NUBPL NUCB2 NUDCD3 NUDT12 NUDT13 NUDT16L1 NUDT5 NUDT7 NUMA1 NUP35 NUPR2 OARD1 OAZ2 OBSCN OBSL1 OCIAD1 ODR4 OFD1 OGDHL OGN OLFML1 OMA1 OR2A4 OR2A7 OR51B2 OR51B5 OR51I1 OR52H1 OR7A10 OR7D4 OR9A4 OSCP1 OSMR OSTCP2 OXSM P2RX6 P4HTM PACRGL PAN2 PAQR7 PARD3B PARD6B PARP16 PARP3 PARP8 PATJ PBLD PBX1 PBXIP1 PCBD2 PCBP3 PCLO PCMTD2 PDCD4 PDCL2 PDE10A PDE7B PDIA2 PDK2 PDLIM5 PDP2 PDPN PDS5A PDXK PDZD2 PDZK1IP1 PEBP1 PEF1 PER3 PEX11A PEX12 PEX19 PEX2 PEX5L PFKM PFN2 PFN4 PGM1 PGM2 PHACTR1 PHC3 PHF14 PHF3 PHKB PHKG2 PHLPP2 PHYHIP PHYKPL PIBF1 PIERCE1 PIGB PIGG PIGZ PIH1D2 PIK3C2B PIP5K1B PITPNM3 PJVK PKD1L2 PKD1L3 PKD2 PKHD1L1 PLA2G12A PLA2G2A PLA2G4A PLA2G6 PLAAT3 PLAAT4 PLAAT5 PLB1 PLCB1 PLCD3 PLEKHA1 PLEKHA4 PLEKHA6 PLEKHB1 PLEKHG3 PLEKHH2 PLLP PLSCR4 PLXDC2 PLXNA2 PLXNA4 PLXNB1 PMEL PMPCB PMVK PNPLA4 POC1B-GALNT4 POGLUT1 POGZ POLL POLR2L POP5 POU2AF3 POU5F1B PPARGC1B PPCS PPFIBP2 PPIL6 PPL PPOX PPP1R16A PPP1R9A PPP2R2C PRDX2 PRDX5 PRDX6 PREPL PRG4 PRIMA1 PRKCI PRKN PROCR PROS1 PRR15 PRR15L PRSS16 PSAPL1 PTER PTGIS PTGR2 PTGS1 PTK2 PTK2B PTP4A2 PTPN3 PTPRF PTPRQ PTPRU PTRHD1 PUSL1 PYROXD2 QTRT1 RAB11FIP1 RAB11FIP3 RAB11FIP4 RAB17 RAB36 RAB3D RAB40A RAB5B RABGGTA RABL2A RAD50 RAET1E RALGAPA2 RARRES1 RARRES2 RASSF3 RASSF7 RASSF8 RB1CC1 RBAK RBBP4 RBBP6 RBFOX1 RBKS RBM11 RBM26 RBM43 RBM47 RCHY1 RCOR3 RDH10 RDH16 REC8 REEP1 REG1A REG3G RERG RETREG1 RETSAT RFESD RGL1 RGS11 RHBDL2 RHOD RHOU RHPN1 RHPN2 RIBC1 RIC3 RICTOR RIDA RIMBP3C RIMKLA RMDN1 RMND5B RNASE13 RNF10 RNF103 RNF133 RNF148 RNF169 RNF170 RNF207 RNF24 RNF32 RNF39 RNPC3 ROBO3 ROGDI ROR2 RORC RPA3 RPL22 RPRD2 RPRM RSPH1 RSPO1 RSPRY1 RSRP1 RTN3 RTP4 RUFY2 RUSF1 RWDD2A SAA1 SACK1H SAMD12 SARM1 SCAI SCARA3 SCARB1 SCEL SCGB2B2 SCNN1A SCP2 SCYL3 SDHAF3 SDHD SDIM1 SEC24B SECISBP2 SECISBP2L SECTM1 SELENBP1 SEMA3B SEMA3C SEMA4D SEMA5A SEMA6D SENP2 SERP1 SERPINB1 SERPING1 SERTM1 SETMAR SFPQ SFXN4 SGK2 SGMS1 SGPP2 SH2B1 SH2D1B SH3BGR SH3RF2 SH3TC2 SHB SHC2 SHE SHMT1 SHROOM2 SHTN1 SIK2 SIL1 SIRT3 SIRT5 SLC10A1 SLC10A5 SLC14A2 SLC16A1 SLC19A3 SLC22A5 SLC24A1 SLC25A23 SLC25A29 SLC25A36 SLC25A4 SLC26A9 SLC27A3 SLC28A3 SLC30A9 SLC33A1 SLC35A5 SLC35E2B SLC35F5 SLC39A8 SLC43A2 SLC45A4 SLC48A1 SLC4A2 SLC4A4 SLC50A1 SLC66A3 SLC67A1 SLC6A16 SLC6A3 SLC6A9 SLC7A2 SLC7A4 SLC7A8 SLC8B1 SLC9C1 SLC9C2 SLCO3A1 SLFN11 SLITRK2 SLPI SLTM SLX4IP SMARCAD1 SMARCC2 SMARCD2 SMIM11 SMIM14 SMIM19 SMPD3 SMPDL3B SMTNL2 SMUG1 SNAPC5 SNCA SNCAIP SNCG SND1 SNX1 SNX13 SNX24 SNX33 SOCS5 SORBS2 SOX6 SP1 SPA17 SPACA9 SPAG17 SPATA17 SPATA4 SPATA46 SPATA6 SPATA6L SPDYE1 SPDYE2B SPG7 SPIDR SPINT1 SPINT2 SPOCK2 SPR SPTAN1 SPTLC3 SRD5A3 SREK1 SRGAP2 SRGAP2B SRRM2 SSH3 SSR1 SSR2 SSX2IP ST3GAL1 ST6GAL1 STAC2 STAT6 STAU2 STIM2 STK32B STPG1 STPG2 STRBP STRC STS STXBP4 STXBP6 SUCO SULT1A2 SULT1A4 SUMF1 SUMF2 SUSD3 SVIP SWT1 SYBU SYCP2L SYNE1 SYT17 SYT4 SYT7 TAC3 TADA1 TAS2R3 TAS2R4 TBC1D2B TBC1D3 TBC1D3B TBC1D3F TBC1D3G TBC1D3H TBC1D5 TBC1D9 TBCK TCEA3 TCERG1L TCF7L2 TCP10L TCTA TCTN1 TCTN2 TDRD10 TDRD5 TEF TESMIN TFAP2C TFDP2 TFPI2 TGM1 THAP5 THAP6 THNSL1 THNSL2 THRA THTPA TIGD4 TIMP1 TJP2 TJP3 TKFC TLCD2 TLCD5 TLE2 TM2D1 TM4SF1 TM4SF4 TMA16 TMBIM4 TMCO1 TMED10 TMED4 TMEFF2 TMEM106B TMEM116 TMEM120A TMEM128 TMEM141 TMEM14A TMEM14B TMEM14C TMEM151A TMEM165 TMEM176A TMEM176B TMEM191C TMEM205 TMEM209 TMEM219 TMEM232 TMEM234 TMEM238 TMEM253 TMEM255A TMEM266 TMEM35B TMEM37 TMEM41A TMEM59 TMEM9 TMEM98 TMOD1 TMOD3 TMPRSS3 TMTC2 TMX4 TNFAIP2 TNFRSF1A TNFRSF8 TNRC6A TNS2 TNXB TOB1 TOM1L1 TOMM6 TOMM7 TOP6BL TOR1AIP1 TOR1AIP2 TPD52L1 TPR TPRN TRAF5 TRAFD1 TRAM1 TRIM16 TRIM17 TRIM2 TRIM23 TRIM29 TRIM38 TRIM5 TRIM74 TRIM77 TRIP6 TRIQK TRMT1L TRPM7 TSGA10 TSLIG3C TSPAN31 TSPAN4 TSPYL2 TSSK3 TST TSTD1 TTC12 TTC14 TTC17 TTC22 TTC23 TTC23L TTC32 TTC33 TTPA TUB TUFT1 TXNRD1 TYSND1 UBE2Q1 UBL4B UBN2 UBQLNL UBXN10 UBXN2A UBXN4 UBXN6 UFC1 UFSP2 UGP2 UIMC1 ULK2 UNC119B UNC5CL UPK1B UPK3B UROD USO1 USP2 USP46 USP50 VAT1L VIPR2 VLDLR VPS13D VPS52 VSIR VTN WASHC1 WBP1L WDPCP WDR19 WDR31 WDR45 WDR59 WDR73 WDR86 WFDC2 WSB1 WT1 WWC1 WWC2 XPA YBX2 YPEL3 ZBED11 ZBED5 ZBTB10 ZBTB20 ZBTB41 ZBTB44 ZBTB7B ZBTB7C ZC2HC1C ZC3H6 ZCWPW2 ZDHHC23 ZDHHC4 ZFAND6 ZFP14 ZFP62 ZFPM2 ZKSCAN1 ZKSCAN3 ZMAT1 ZMYM4 ZMYND12 ZNF138 ZNF181 ZNF19 ZNF195 ZNF214 ZNF219 ZNF233 ZNF248 ZNF250 ZNF277 ZNF285 ZNF3 ZNF311 ZNF32 ZNF322 ZNF334 ZNF33A ZNF33B ZNF395 ZNF397 ZNF429 ZNF467 ZNF483 ZNF493 ZNF500 ZNF519 ZNF546 ZNF558 ZNF559 ZNF563 ZNF570 ZNF596 ZNF609 ZNF638 ZNF641 ZNF652 ZNF658 ZNF680 ZNF692 ZNF697 ZNF727 ZNF737 ZNF766 ZNF772 ZNF862 ZNF91 ZNHIT1 ZRANB2 ZSCAN16 ZSCAN31
